Paper: PMC13721210
Source: Rummagene, which extracts columns of genes from supplementary tables. Genes are given as human symbols even where the study used another organism, and not in the table's order.

Column: 13578_2026_1628_MOESM2_ESM.xlsx-Sheet1-Unnamed_0
Genes (17): CDH1, CDH6, DOT1L, EYA1, HNF1B, HOXD11, LHX1, MIXL1, NANOG, OSR1, PAX2, PAX8, POU5F1, SIX2, SOX2, TBXT, WT1
